Paper: PMC9926946
Gene lists read by software from the paper's tables and supplementary files (Rummagene). Names were converted to human gene symbols, whatever the organism studied; row order is not kept.

Column: v1.xml-Table_2-Antibody
Genes (8): BCL2, BCL6, MME, MYC, PAX5, PTPRC, SDC1, TNFRSF8
